Gene lists read by software from the paper's tables and supplementary files (Rummagene). Names were converted to human gene symbols, whatever the organism studied; row order is not kept.

Genes (885): PYCR1, BBC3, TUBA1C, SNRPC, CTSG, PSMA4, JUND, TPI1, CD302, CALM1, NPY, HLA-B, TMEM141, PHF5A, NIBAN3, LAMTOR1, PRELID1, RANBP1, NDUFB9, TYMS, SMIM1, GADD45B, GSTP1, HMGN2, CDK4, SELL, CSF3R, TMEM106C, MAP7, MPP1, RUVBL1, RABAC1, EIF1B, CST7, FAM133B, YBX3, ENY2, HLA-DPA1, CSF1, MAFF, HBS1L, TFRC, CD320, MRPL51, RNASE2, FXN, PIM2, SSX2IP, APLP2, STOML2, MT-ND1, PDHA1, PHB1, CLU, PPP1CB, ORC4, SRSF10, GADD45GIP1, MICOS10, LMNB1, MAD2L2, CITED2, ACTB, TMEM205, NDUFAF8, COQ8A, PSMB1, ICAM3, NDUFS6, ID1, CEBPB, MT-ND4, UBE2J1, CHCHD2, S100A4, UQCC2, PRAM1, TFR2, FDPS, RHOG, HLA-DMA, RAB31, PCLAF, UROS, CNRIP1, PRDX2, SELENOM, MSI2, AVP, GNG5, FXYD5, ARL6IP1, C1QTNF4, ORC6, SLIRP, FUS, ERP29, APOE, SELENBP1, CD79A, ANP32E, TFPI, DYNLL1, LSP1, LGMN, PNRC1, MT-CO2, SOX4, RNASE3, MTX1, MPO, CFL1, PAICS, MPDU1, SEC61B, NOP10, PSME2, H2AC20, NOP58, P4HB, ATP5ME, ATAD3A, TSPO, BEX2, RAN, SERPINB1, ARHGAP27, SMC4, CXADR, NDUFB2, PTPRS, SNRPD3, ACSS1, RPA3, HLA-DRB1, PET100, FOSL2, CD99, RFC1, H1-10, GLUL, DDX1, VASP, NOSIP, TYROBP, MYL12A, DYNLRB1, PSMC3, SLC39A4, SRGN, TNFRSF14, GGH, H4C3, NFIA, BAALC, PRSS57, YBX1, HNRNPR, HMGB1, SPNS3, HNRNPD, HACD1, SAMM50, CKS2, PGAM1, CCT5, MYL6, CRIP1, MDH2, HGF, CALR, PCNA, PRDX3, PLAUR, BIRC5, MRPL41, ECHS1, NDUFAF3, RUNX3, DDAH2, LPCAT3, COMMD6, VPS37B, HES1, NDUFA3, PTBP1, ARPC5L, SOCS3, PHTF1, VAMP5, CKS1B, SKA3, SRI, TMSB4X, SLC39A3, FKBP4, NME4, HMGN5, PSMD4, FOSB, SOD1, CCDC50, POLR2F, PLD4, EEF2, TNFSF13B, PITHD1, ALDH1A1, ATP5F1E, HSPD1, PPP1R15A, HBQ1, DAD1, GLRX5, CIRBP, TAOK3, PKIG, TPM1, RAC1, HNRNPK, SERPINE2, H1-3, PABPC1, HNRNPH3, TUBB4B, BST2, PRDX1, CTNNBL1, HMGXB4, MT-CO1, IER5, KCNH2, IFRD2, HCST, BANF1, GADD45A, PIM1, IQGAP1, ODC1, C1QBP, PTPRC, PDCD4, STAT5A, ATP5MC3, SRSF7, LSM3, TIMM13, RUNX1, FABP5, CENPW, EIF4G2, HADH, UBE2S, EXOSC8, SLC38A5, EBNA1BP2, UBE2C, ADGRE5, EGFL7, SYPL1, CACYBP, CDCA4, UMODL1, RGS1, AIF1, RBX1, MPC2, SSBP1, UBAC1, HSD17B11, RBM23, PDIA6, UPF3A, PPIG, VCP, H1-4, LRRC59, BCLAF1, TMEM258, GLRX3, PA2G4, EIF5, ARMCX1, ITGA2B, NPC2, RNASEH2C, NEIL1, PHACTR4, FKBP2, FOS, EREG, CD63, PSMD6, RILP, ARL4A, TRMT112, HLA-C, SQSTM1, POLR2L, OAZ1, CAT, ATP5MJ, DSTN, CYBA, MYDGF, SUMO2, NPDC1, UBALD2, NOLC1, CALM2, AURKB, LMNA, MT2A, ITM2C, PHPT1, UQCR11, ZEB2, UQCR10, SUPT16H, PDIA4, SMC2, LDHA, TMPO, HLA-DQA1, ARL2, UBC, MAF1, SPCS3, TRAP1, ZNF331, XRCC5, DEK, SMIM24, NFKBIA, JTB, NDFIP1, C12orf75, IGFBP7, USP1, HMGA1, IDS, ATP5MK, MAGOH, MT-ATP6, PRC1, SELENOH, PDLIM1, ATP5MF, TMEM109, TAF9, ATP5F1B, MT-CO3, CD36, ARF6, PDZD8, POP7, DNTT, NHERF1, CXCR4, SSB, PPP1CC, DTYMK, EBF1, GNA15, DECR1, TAF1D, CCNI, EZR, PPP1R14A, XBP1, FAM178B, UBL5, RAB32, RAB11A, STRADB, HMBS, TMOD1, ZFP36L2, PTPRE, APOC1, IKZF1, DNAJB6, DHFR, PABPC4, IDH2, HSD17B10, ZNF451, NDUFAB1, TRIB2, DNAJC15, SH3BGRL, TPP1, PRKACB, RNF125, CLEC11A, BEX3, MRPL37, BEX1, NEDD4L, MARCKSL1, TACC3, CPA3, DUT, SERBP1, MRPL20, CYTL1, NDUFAF2, HLA-DRB5, PTTG1, FERMT3, MYBL2, EIF6, SMC3, CISH, COX7B, HSPBP1, POMP, RGS2, ARPC2, CYC1, FCGRT, RAD51AP1, POLD2, ATF3, HNRNPAB, NASP, NAP1L1, PRPF19, MRPS15, DNPH1, PRKD2, APOBEC3C, SH3KBP1, LAT2, ARHGDIA, KBTBD11, TALDO1, ARID4B, AK2, SIVA1, GLRX, DUSP1, PPP1R18, CALM3, RNF130, DCTPP1, PFN1, MME, TOMM40, HBD, SSRP1, NAMPT, TCOF1, UQCRC1, RUVBL2, CORO1A, NDUFB11, FNDC3B, HMGA2, FBXO7, GPX4, PLIN2, HNRNPA2B1, LGALS1, S100A6, CHCHD3, ANKRD28, MTCH2, ELANE, EIF3B, PSMA7, NEGR1, HLA-DRA, APP, ACTG1, H2AZ2, RPN1, STK4, MT-ND5, CENPM, PARVB, HBA1, PARP1, FADS2, UROD, SEC11A, CA1, KPNA2, PLAC8, TIMP1, LEPROT, ZFP36L1, HES6, RETN, NDUFC2, CST3, PAG1, RSL1D1, ISOC2, COX8A, TSPAN4, HSP90B1, TACC1, KIF22, RBBP7, MRPL27, ACADVL, SRSF2, EMP3, SMIM10, SPARC, ADA, MED13L, LAPTM4A, PIN4, INSIG1, CKLF, MGST3, NET1, VAMP2, NDUFA6, MT-ND2, ANK1, MCM7, RALY, TXN2, HP1BP3, LSM4, SRRM2, ATAD5, SSNA1, ITGB1, FMNL1, CD52, TMEM14C, EPCAM, NMI, UBE2I, EIF3D, CD74, DDX39A, SAT1, CDCA7, EIF2S3, MT-ND4L, KLF6, PAFAH1B3, SNRPD1, HIGD1A, SAE1, BLVRB, FNIP1, PLEK, TMBIM6, NICOL1, HSPA9, EIF1, PDIA3, MAP3K8, CDCA5, SLC3A2, PRSS2, LST1, BOLA3, MGAT4B, CRHBP, TMSB10, RELB, SOD2, SPI1, IL18, MRPS34, SLC39A8, GPX1, FHL2, PAXX, GTF2A2, HOPX, MLLT3, PUF60, ROMO1, MCM3, TFDP1, NUCKS1, IFI27L2, EIF4EBP1, TSC22D3, CFD, NDUFB6, RASGRP2, THOC7, HDAC2, CAPG, EIF3E, PLP2, FUNDC2, SORL1, PRKAR2B, DENND10, CCT6A, LYAR, TUBB, MRPL1, SLC40A1, SDF2L1, MCL1, H2AZ1, CD82, TRA2B, LTB, HEBP1, BEX5, DDIT4, EIF4A2, YARS1, PXMP2, COX5A, MDK, ACSM3, CYCS, PTMA, TUBA1A, MS4A3, CTSB, ETFA, PDAP1, IP6K2, ANXA1, MIMS2, TAGLN2, IRF2BP2, MKI67, DNAJC9, STMN1, TUBB2A, AKR1C3, JCHAIN, SCAI, PSMC4, PSMD7, CD59, RBM38, PCMT1, CNBP, MRPL4, KMT2E, VBP1, YWHAQ, NUSAP1, IMP3, LIMD2, MRPL12, CUTA, GYPC, PLD1, CMSS1, PSMB6, TST, TTLL12, SRM, ATP5F1A, SNRPB, CCDC112, AP2M1, B2M, CDKN2D, JPT1, RFLNB, SDHA, CENPH, LAPTM5, HMGB2, ATP6V0B, NPW, MAP2K2, VIM, YWHAB, CENPV, BOP1, GGNBP2, RFXANK, TPT1, GCSH, LRRFIP1, ID2, ANP32A, HSPA5, PPIB, MYL4, ARMH1, MRPL52, SNX5, MIS18BP1, TUFM, JUN, ENO1, PRPF31, HLA-A, EIF5A, GATA1, DKC1, UHRF1, MIF, ZWINT, CD40LG, UBB, TMEM14B, CARHSP1, CANX, VPREB1, POLR2E, FSCN1, YIF1B, H1-0, NUCLEOLIN, TUBA1B, BRCA2, MAD2L1, SMS, HNRNPU, ANAPC11, AZU1, JUNB, NKG7, HLA-DPB1, SEC61G, HLA-E, HBB, IRF8, PPA2, F2R, IFT25, ATOX1, SNRPG, EVI2B, SSR4, EAPP, MCM2, LDLRAD4, IER2, ATF7IP2, BAHCC1, AREG, GATA2, HSPE1, NME1, GAR1, FTL, DNMT1, PSMB2, NUFIP2, AHSP, REXO2, CD37, FLNA, MGST1, MZB1, DNAJC1, PSMD14, NOP53, MPST, ARL4C, TCF4, RHPN1, HLA-DQB1, TXNIP, UQCRQ, H2AC17, FECH, ATG3, GMNN, SDCBP, CISD2, MCM5, HSPA8, CSTA, TSPYL2, PIK3R1, CA2, CXXC5, NBL1, VDAC3, CENPN, TMED10, SOCS2, PRMT1, TCEAL2, PKM, CENPF, CDK1, ALOX5AP, SLC25A39, IGLL1, CYFIP2, ATAD2, METAP2, PPM1G, RNF187, YEATS4, CASP4, NAA38, ATP5IF1, CYTH4, SLC25A5, DHRS11, NUCB2, STK25, HSPB1, PCBP1, PRTN3, PCCB, PSMD8, MTHFD1, GHITM, TESC, SPINK2, ASPM, ST13, ECH1, PSMC1, TXN, CD2AP, EEF1D, ETFB, MACROH2A1, IL7R, BSG, TLN1, RALBP1, DBI, CCNB2, GTF3C6, ATIC, NUDT1, HDAC7, TOP2A, LAMTOR4, DDX5, ATP5MC1, EIF4A3, ERH, FCER1A, CLSPN, GAPDH, NDUFA13, PMAIP1, CYGB, BLVRA, PCDH9, TIMM8B, CNIH4, PPIA, ELF1, LYZ, CENPU, HELLS, RAB11FIP1, PSTPIP2, PSMG1, TKT, SERPINB10, SERF2, ANKRD11, SASH3, PHGDH, PTGES3, HERPUD1, CCT7, UBXN1, MT-ND3, SLC43A2, HSP90AA1, LCP1, SYNGR1, NUDC, CAST, CCT2, N4BP2L2, PRKDC, TPGS2, VAMP8, FTH1, GRN, CDT1, TK1
Column: mmc2.xlsx-Sheet1-Table_S2_Differnetially_expressed_genes_in_CD34_cells_in_Clusters_1_through_7
Caption: cells were identified within CD34+ cell populations using the Seurat unsupervised graph-based clustering tool26 (**Table S2**)  Table S2. Differentially Expressed Genes in Cluster 1, XHS25, CD34+ Cells

Genes (221): MARS2, SLCO5A1, MT1X, PDK1, ANLN, KLF1, SPON2, PLPPR3, ABHD17C, CD40LG, MT2A, C8orf76, MCM4, NKG7, IGSF6, ZNF442, GMNN, RHAG, GEMIN2, MLEC, NETO2, MXD1, STAR, PDE1A, DPCD, POLE3, FAM178B, CD96, GYPC, SERPINB8, TMIGD2, PPIF, FARSA, ATOX1, MINDY4, AZU1, HBD, HOMER3, CSF1R, RNASE2, CEBPD, ARMH1, C1QTNF4, DNTT, GGA2, MGST1, ASCL2, CITED4, CD48, ARHGAP10, C15orf61, CD1D, LPO, CEBPA, DENND10, FCGR1A, KPTN, NDUFAB1, TREM1, POLR3K, NUP85, METRNL, TTK, CKS2, ANKLE1, ST3GAL6, LRR1, LYZ, ANK1, KBTBD11, POLE2, RNASE1, RAB32, ADGRG5, ARHGEF18, FYB1, TERT, UGT3A2, RAB7B, FOXRED2, HCK, MPO, CRYM, SLC16A10, HPGDS, ANXA2, CENPW, ZNF385C, USP3, UHRF1, IL17RA, LDLRAD3, SLC45A3, IRF8, KCNG2, TFRC, TUBB6, RTN4R, ACP3, SPARC, CST7, MRPL58, BAHCC1, NPW, SPNS3, MAD2L1, DHRS3, DRICH1, NUP210, ZNF695, DNAAF3, CEBPE, RFX8, OIP5, NRG4, JCHAIN, COLGALT1, PAG1, CLEC12A, NDUFB3, BCL2, TNFSF13B, DRC8, CPA3, MYC, TTC7A, P2RY2, IL1RAP, PPAT, MZB1, MRC2, LTBP1, CHCHD1, CDC7, TESC, P2RX5, SIRPB2, CDT1, CNRIP1, CTSG, MRPS12, LMNB1, LGALS1, FAM107B, SUCNR1, TIPIN, PLAC8, FABP5, EEF1AKMT4, RAB44, MRPS23, ZAP70, CRYBG1, TPSAB1, CHEK1, SMIM24, MEF2A, TRIB2, PDSS1, LRRC26, MICAL2, TRH, CDCA7, DUSP10, ABHD3, CD38, KCNH2, ELANE, IGFBP7, TYROBP, VSTM1, SKA3, VPREB1, FBLN2, PROK2, PRAM1, TARP, NT5DC2, TRPM2, TST, ZNF724, CLMB, S100B, BEND6, RNASE3, TRPC6, SLC35F2, PALM2AKAP2, RFWD3, TSPOAP1, HCST, CLDN10, PLIN2, AFF2, CLEC5A, KCNE5, HGF, FUT7, PRTN3, MRPL36, CSF1, CPB1, GPT2, STXBP6, IGLL1, MYCN, MS4A3, CD33, IGFBP2, RHEX, SDK2, GRPEL1, XRCC2, MRPL13, CFD, AIMP2, LEF1, BLNK, OPN3, ACSM1, NIBAN1
Column: mmc6.xlsx-Sheet1-Table_S6_Genes_upregulated_in_ssBM_cells_from_Population_b
Caption: both CD34+ HSPC subsets (ssBM, 615 genes; G-CSF, 131 genes; Figure S7; Tables S5, **S6**)  Table S6. Genes Upregulated in ssBM Cells from Population b

Genes (47): PCDH17, RNF103-CHMP3, PRG2, PHLDB1, PTK2, COL6A1, PRDM16, PDE1C, TCEAL2, AGAP3, OTUD7B, LZTS3, IL4R, RTL5, PLEKHA6, ABI3BP, H3-7, LRP1, BRSK2, LOC112268342, COL6A2, STAB1, AVP, SELP, ABCA13, ACOT11, RASSF6, HLF, PNP, DOCK3, RAPGEF3, KLF2, OR2H2, SUCLG2, PRR5, ARHGEF40, SIK1, SNED1, EPPK1, PREX2, AFDN, PEAR1, ITGA2B, JAML, CD4, ULK1, NRBP2
Column: mmc7.xlsx-Sheet1-Table_S7_Genes_upregulated_in_GCSF-mobilized_cells_from_Population_a
Caption: transcriptional heterogeneity between both CD34+ HSPC subsets (ssBM, 615 genes; G-CSF, 131 genes; Figure **S7**)  Table S7. Genes Upregulated in GCSF-Mobilized Cells from Population a

Genes (154): KBTBD11, GIMAP1-GIMAP5, FCMR, FYB1, HDC, NPTX2, ABO, AGTR1, MICAL2, FAM178B, LOC100996709, FNTB, HNRNPLL, NPIPA3, LTBP1, ARL4C, MAMDC2, NEGR1, TCEAL2, RIPOR3, FSBP, HOPX, NBL1, MMP2, MINPP1, CTNNBL1, LRP1, SDK2, CCR7, XK, FUT7, COBLL1, ITGAL, FCER1A, SELP, CYTH4, HLA-DQA2, ANK1, DHRS3, ST6GAL2, SLC40A1, EPPK1, TSPOAP1, MME, RPS4Y1, MS4A3, PACSIN1, SPTBN2, SPTA1, MYCT1, MPO, GRAMD1C, LIMCH1, PIEZO2, MYO5C, NOTCH3, PRKG2, PDE3A, KEL, KCNH2, RASSF6, ARHGEF12, MN1, CDH2, VWF, C10orf105, FREM1, SCN3A, USP9Y, ACSM4, P2RX5, THBS1, CPA3, CSF1, KDM5D, NTRK1, STXBP6, MFSD2B, ZBTB16, SPON1, IRF8, HBD, JAML, PCDH17, AVP, ACSM1, SIK1, DYNLL1, CNRIP1, RGS18, F13A1, TRIB2, PRG2, SPTB, CSF2RB, RNF4, SERF1A, STAB1, GSTM5, TMEM72, PREX2, SLC24A3, CP, SLC2A5, LTB, GSTM1, ITGB3, CRYBG1, PTGS1, GATA1, FIGN, ZFPM1, SH3BP5, GATA2, SETBP1, ITGA2B, CD36, ZFY, DNTT, RAB31, DDX3Y, SUCNR1, SPNS3, HLA-DRB1, FGD5, HCK, KALRN, TIMP3, HLA-DRB3, MYO16, TFR2, GPRIN3, RYR3, AFF2, PDZRN4, TNFAIP2, SPINK2, TPSAB1, UTY, JCHAIN, ADAMTS14, EIF1AY, LEF1, PLGLB1, AKAP12, ID3, PLGLB2, GPR75-ASB3, IQSEC3, ZNF385D, SPNS2, SACK1D, MS4A1, EPAS1
Column: mmc4.xlsx-Sheet1-Table_S4_Top_200_differential_genes_in_GCSF-mobilized_bulk_RNAseq_samples
Caption: genes associated with primitive HSPCs predominantly localized in cluster 1 (Figure 2A, S3, and **S4**)  Table S4. Top 200 Differential Genes in GCSF-Mobilized Bulk RNA-Seq Samples

Genes (307): PTK2, CALN1, CDC14B, SERPINI1, LZTS3, HLA-E, TRIM8, ELL2, HOPX, STARD13, CNMD, GATA3, ANXA3, NR4A1, TSPYL2, YES1, NR4A3, CD4, H2BC5, MAGI2, ETV3, PREX2, CCDC42, UBOX5, ADCY4, ROBO4, ST6GAL2, NR4A2, ABI3BP, CXCL3, NKAIN2, MANSC1, H2AC18, VEGFA, ZNF331, NFAT5, SPP1, RHOC, LIMCH1, PHF1, MYCT1, CAVIN1, MDGA2, JUND, MIPOL1, MFAP2, IDS, RNF19B, KLHL3, MECOM, ADAMTS1, SUCLG2, KLF5, DLK1, ABCA13, MFAP3L, SRPX2, BEST1, FGF9, HABP4, SCN9A, CLEC14A, RBPMS, LOC107987433, STX3, SCG5, FERMT1, UPP1, CFB, OXT, RAPGEF2, BIRC3, ITGAM, EVA1C, ARHGAP20, ALDH1A1, PXDC1, RAB29, NFATC2, TNS2, SH3BP5, H1-2, JAML, PTGER4, CCL4L2, MTMR11, KCTD7, ANK3, LIF, DNM3, SHTN1, FGD4, EFNB2, IL15, YPEL5, PHLDA2, ADAM8, NEDD4L, SNAPC1, FKBP9, CXCL1, SORBS3, CUEDC1, MTCL3, CXCL8, FOXO1, SYTL4, PTGS2, GCH1, HSD17B14, SWAP70, EOLA1, HES1, TCEAL2, AFDN, CXCL2, PTPRM, HOXB7, TSC22D1, SNX9, GSTO2, NLRP12, SLC22A17, DST, HLF, CHMP1B, AMOTL2, DEPP1, GFOD1, NBPF20, FAM241B, DOK2, H2BC12, VWA2, BMP6, TNFSF8, NFIA, VPS37B, WIF1, TK2, MX1, RTL5, CFAP70, KCNJ8, GPAT3, NRIP1, TNFAIP3, PHTF1, TIMP3, MMP28, RHOD, SLC1A6, WWTR1, NR3C2, DIRAS3, MAFF, SLC2A3, STAT4, SGIP1, EGR3, LDHD, FOSL2, DCUN1D3, CREM, RANBP2, HAS2, THRB, LRP10, MCF2L, MYL9, MYH10, ZC2HC1A, C3orf80, ADAM28, CCDC184, PLEC, PRKCH, LRP1, TAMALIN, UST, SETDB2-PHF11, PCDH8, EMCN, ITPKB, MPPED2, H1-0, ACE, PDZK1IP1, CCL2, MAP1LC3A, FXYD6, FILIP1L, ZNF589, TMEM92, PGM5, FREM1, CLU, GBP5, RABGEF1, TNNC2, H3-7, PRKG2, FBXO44, NOS1AP, DMKN, LMNA, CATIP, H2AC8, LRRC70, LILRB2, CD109, MXRA7, VIM, GCHFR, GADD45A, NDRG2, CDH7, GASK1B, RHCE, H2AC19, SOCS2, FZD1, ANKRD42, PTGS1, CCL4L1, CEBPB, ZC3H12A, NEIL1, EHD2, CLEC3B, AREG, TNFRSF1B, ARPIN-AP3S2, MLF1, FTH1, TCEA3, INPP4B, SNED1, NOXA1, ABCB1, PRDM16, RASSF6, SPAG17, EPPK1, HSPA1B, NFIB, PNPLA8, TUBA4A, FAM133A, ZNF543, BMPR2, NPM2, CRHBP, KLF2, PPP1R9A, BHLHE41, STARD9, PCDH9, ESAM, SNX21, STK17B, ZNF165, CEACAM1, ARHGEF40, H2BC21, RIN2, COL6A2, FUT6, ZNF467, PDZRN4, CD83, SELENOM, EPHX2, IL4R, NCF1, HMGA2, CSRNP1, GABARAPL1, BEX5, DOK5, ADGRG6, SLCO1C1, MPZL2, CCL3L1, CD40, NAMPT, PCDH17, AKAP3, PHLDB2, HEMGN, CPED1, PLGLB1, PLAG1, MLLT3, SERTAD1, RRAS, TIPARP, RASSF9, ELMO1, DBNDD1, H2AC6, NFIL3, LRRC4C, LDOC1, SETBP1, AVP, BMERB1
Column: mmc5.xlsx-Sheet1-Table_S5_Genes_upregulated_in_ssBM_cells_from_Population_a
Caption: heterogeneity between both CD34+ HSPC subsets (ssBM, 615 genes; G-CSF, 131 genes; Figure S7; **Tables S5**)  Table S5. Genes Upregulated in ssBM Cells from Population a

Genes (10): NCAM1, CD14, THY1, PROM1, FUT4, CD8A, CD34, CD38, CD19, CD4
Column: mmc9.xlsx-Sheet1-Table_S10_Antibodies
Caption: antibodies used for flow cytometric analysis and FACS of human cells are listed in **Table S10**  Table S10. Antibodies

Genes (169): CLC, UBASH3A, FMC1-LUC7L2, HBG1, DNTT, AVP, TRIB2, CD3E, APOE, SERPINB8, FCGR1A, CSF1R, CTSG, PPP1R14A, PKLR, HES1, SLC10A4, PLIN2, CDH7, NID1, DYNLL1, SELENBP1, RPL36A-HNRNPH2, F13A1, SHD, GGTA1, IGLL1, DTX4, FCER1A, HBD, PLK1, SULT1A4, SELENOM, PRG2, IRF8, ABI3BP, SLC1A6, CLEC12A, KIF17, SEC14L2, CCR7, IFIT1B, P2RX5, BLNK, PDZRN4, CHST2, CLEC4G, TPSAB1, GSTM5, LGALS1, CTSL, GSTM1, LYPD6B, JCHAIN, GATA1, GPR75-ASB3, TST, CD40LG, MPEG1, RNASE3, CLEC3B, THY1, IGFBP2, SACK1D, KEL, CST7, DHRS3, NTRK1, TGM2, RHAG, ITGA2B, TFR2, APOC1, PLPPR3, AZU1, UGT3A2, RNASE1, HLA-DRB3, LTBP1, CYP2E1, C4A, KCNG2, CSTA, ALOX5AP, SPNS3, RBPMS2, ELANE, AMHR2, AHSP, DLK1, CSF2RB, HES6, KCNE5, MNDA, SIGLEC12, KLF1, CR2, CA1, DNASE1L3, VPREB3, CSF1, GSTT1, ZAR1, ITGB7, C4B, RASSF6, TPSD1, LIMCH1, FUT7, MS4A3, XK, SUCNR1, TNNI2, ST6GALNAC1, UBXN10, AKR1C1, HCK, SPON1, FABP4, PRTN3, CD36, MYL4, CPA3, KCNH2, LEF1, HLA-DRB5, LY86, FAM178B, SULT1A3, ADD2, CD180, ACY3, MICOS10-NBL1, RNASE2, HBB, HBG2, HDC, CCDC169-SOHLH2, CD2, FBLN2, GATD3, ST14, CEBPD, DHRS9, FXYD6, ALAS2, RNASE6, UMODL1, CNRIP1, MS4A1, SPP1, CRHBP, ACSM1, PMP22, NMU, ADAMTS14, TARP, MPO, MS4A6A, ANK1, HBA1, EPAS1, TNFAIP6, EPX, VPREB1, IGSF6, TCEAL2, CCL14, EPB42
Column: mmc3.xlsx-Sheet1-Table_S3_Top_200_differentially_expressed_genes_in_ssBM_bulk_RNAseq_samples
Caption: PCA reference map (black dots). (See also Figures S6 and S7 as well as **Tables S3**)  Table S3. Top 200 Differentially Expressed Genes in ssBM Bulk RNA-Seq Samples

Genes (64): MAMDC2, IGFBP7, FAM107B, ARHGAP10, NIBAN1, CP, ZCCHC18, ZBTB16, PIK3R3, CDK6, CENPU, ACSM1, RHEX, BLM, HGF, AFF2, SLC27A2, LGALS1, SELPLG, P2RX5, MRC2, ANGPTL6, PLEK, PALM2AKAP2, TIMELESS, MFSD2B, KCNK5, ZNF675, KCNE3, PRIM1, RNF130, EXOSC1, DTL, HDC, TK1, HPGD, PCNA, KCNQ5, PLAU, NCAPG, SGK1, SLC24A3, ADAMTS14, KBTBD11, PLD1, POLQ, RAB44, PTPN14, TPSAB1, CEBPA, CDC6, IGLL1, RPSA2, DNAJC6, NTNG2, SPARC, HPGDS, CDCA7, CPA3, LMNB1, TFRC, ASPM, CD69, CD38
Column: mmc8.xlsx-Sheet1-Table_S8_Genes_upregulated_in_GCSF-mobilized_cells_from_Population_b
Caption: subsets (ssBM, 615 genes; G-CSF, 131 genes; Figure S7; Tables S5, S6, S7, and **S8**)  Table S8. Genes Upregulated in GCSF-Mobilized Cells from Population b

Paper: PMC7424231
